Gene lists read by software from the paper's tables and supplementary files (Rummagene). Names were converted to human gene symbols, whatever the organism studied; row order is not kept.

Genes (135): MX1 IGLL5 C3 COL1A2 LTF BST2 CD69 PDZK1IP1 CD36 POSTN IFI6 CCN1 OXTR ASPN SERPINE1 TARP THBS2 DTL CD163 TP63 TFF3 NTRK2 GRB7 C1QB GBP1 CD2 AKR1C1 COL3A1 S100A8 RRM2 CCR7 COL11A1 LUM FABP4 CDC6 POU2AF1 KRT15 H4C8 IFITM1 NUSAP1 LOX SYNM KRT5 CKS2 IFI27 ESR1 CCNB1 ISG15 ERBB2 CYTIP CDH3 NAT1 PRC1 PDZRN3 PTGDS GRIA2 STARD3 IFI44L IGF1 ITM2A CDC20 CDH11 MFAP5 HLA-DRA CX3CR1 ATF3 COL1A1 PTPRC DCN CEACAM5 MYBPC1 SCGB1D2 H2BC12 BBOX1 COL5A1 STAT1 CXCL13 TTC39A TBC1D9 RSAD2 VCAN H1-2 GREB1 IGF1R CXCL10 IFIT1 LPL FBN1 ADH1B LCK CXCL9 CEACAM6 GGH H2BC21 MED1 ADAM12 ZBTB16 CCN2 SELL RGS2 TFF1 AKR1C3 COL5A2 MFAP2 JCHAIN HERC6 CILP LTB IL7R GZMA CD3D PLIN1 LYZ DUSP1 MAPT BCL2 COL8A2 ANXA9 CASC3 DEFB1 MYB CCL19 TOP2A CCL5 COL10A1 S100A9 PSMD3 FGFR2 PTN AGTR1 SFRP1 SCGB2A1 OAS1 EGR1 RGS1
Column: pone.0167397.s008.xls-Supplemental_Table_1-138-gene_signature_derived_from_our_gene_selection_process
Caption: for triple-negative breast cancers (TNBCs) [3]. We selected a final set of 138 genes (**S1 Table**)  138-gene signature.(XLS)  Click here for additional data file

Paper: PMC5178998
